Paper: PMC9126608
Gene lists read by software from the paper's tables and supplementary files (Rummagene). Names were converted to human gene symbols, whatever the organism studied; row order is not kept.

Column: 2317-6385-eins-20-eAO5587.nxml--Weighteining_week
Caption: excepting the Control Group, had an increase of approximately 50% in their body weight (**Table 1**)  Percentage of weight gain1st weekCtrG0G1G2G3G4G5G6
Genes (5): BAG6, C6orf47, CLIC1, GPANK1, PRB3
